Paper: PMC9951117
Source: Rummagene, which extracts columns of genes from supplementary tables. Genes are given as human symbols even where the study used another organism, and not in the table's order.

Column: Data_Sheet_1.docx-2-Predicted_target_gene
Caption: in Table 1. Genetic data for ALS patients with SOD1/C9orf72 mutations are detailed in **Supplementary Table 1**  Click here for additional data file
Genes (5): C9orf72, FUS, SOD1, TARDBP, UBQLN2
